Paper: PMC6425268
Source: Rummagene, which extracts columns of genes from supplementary tables. Genes are given as human symbols even where the study used another organism, and not in the table's order.

Column: etm-17-04-2657.nxml--Genes_chemotherapy
Caption: any of the HSP90 members in patients that did or did not undergo chemotherapy (**Table III**)  Influence of HSP90 mRNA expression on the prognosis of non-small cell lung cancer patients with chemotherapy (n=176) and without chemotherapy (n=310)HSP90AA1NoYesHSP90AB1HSP90B1TRAP1
Genes (5): HSP90AB1, TRAP1, YES1, HSP90AA1, HSP90B1
